Paper: PMC4520497
Gene lists read by software from the paper's tables and supplementary files (Rummagene). Names were converted to human gene symbols, whatever the organism studied; row order is not kept.

Column: pone.0133373.s002.xlsx-Table_S9_to_S12_May1st-Unnamed_12
Caption: for AAVS1, 9 off-targets for CCR5, and 24 off-targets for HBB (Tables I-L in **S2 File**)  Potential off-targets of EMX1, AAVS1, CCR5 and HBB.(XLSX)  Click here for additional data file
Genes (62): ADRA2B, ANK3, ARHGAP39, ASAP1, ATP8A1, BCORL1, CACNA1C, CAPN8, CAPZB, CCR5, CDH11, CNTN4, CPNE2, CRB2, CRTC1, DBN1, EIF2B3, EMX1, EN1, FGD2, GATAD2B, GPR132, GRIK3, HBB, HBD, HS1BP3, KCNK5, KSR2, LAIR1, LGI3, LRATD2, LUZP2, MFNG, NRP1, OR52A5, PFAS, PFKFB3, PLXNB1, PLXND1, PPP1R12C, RARA, RFPL4B, RPH3A, SATB1, SEMA6A, SEZ6, SLC25A10, SLC46A2, SLC6A17, SMO, SOBP, SOX21, SPECC1, TBX1, TEAD3, TFDP3, TNNT3, TRIM61, TSPAN14, UNC93B1, WDR4, ZZEF1
